Paper: PMC13741742
Gene lists read by software from the paper's tables and supplementary files (Rummagene). Names were converted to human gene symbols, whatever the organism studied; row order is not kept.

Column: v1.xml-Table_1-Genes_and_Pathways
Genes (14): RAD51, PTEN, BRCA1, ZEB1, ATG14, PRKCA, NOTCH1, ENG, ATP7B, XRCC5, DNMT1, PDCD4, ABCB6, EGFR

Column: v1.xml-Table_6-Genes_and_Pathways
Genes (15): CD274, CSTF3, PKM, MT1M, PARP1, HOXB2, ZEB2, SDC3, STAT3, UBE2N, PHGDH, HNRNPD, SDC4, JAM2, POLH
